Gene lists read by software from the paper's tables and supplementary files (Rummagene). Names were converted to human gene symbols, whatever the organism studied; row order is not kept.

Genes (60): ABI1 AKAP12 APEH ASRGL1 BICD2 BLOC1S1 BLOC1S5 BRAP BRK1 CAST CCDC6 CHAC2 CORO1C CTTN CYFIP2 DPYSL2 EPS15 ERC1 ERC2 FERMT1 FKBP1A GLOD4 GOLGA3 GPHN GPX4 GSTM3 HPRT1 ISYNA1 KTN1 LRRK2 MAP4 MAPK8IP3 PABPC1 PABPC4L PABPC5 PACSIN2 PAICS PALLD PGRMC2 PLIN3 PPP1R12A PRDX2 PSME1 RABEP1 RRBP1 SLC4A10 SLC4A7 SMIM1 SNCA SPAG9 SRI STAM SYAP1 TDRKH TFG TXLNA UBAP2L VCL VCP ZNRD2
Column: abb2454_Table_S2.xls-subset_scatter-Gene_Name
Caption: Table S2

Paper: PMC7673727
